Paper: PMC5094695
Source: Rummagene, which extracts columns of genes from supplementary tables. Genes are given as human symbols even where the study used another organism, and not in the table's order.

Column: pone.0165290.s003.xlsx-Supplementary_Table_2-Unnamed_2
Caption: 626 transcripts were 2.0-fold lower, and 589 transcripts were higher than normal control samples (**S2 Table**)  Raw data for 1215 differentially expressed transcripts.Among the total of 17,025 differentially expressed transcripts, 1215 transcripts were showing 2.0-fold up- or down-regulation. The expression levels of 626 transcripts were downregulated and those of 589 transcripts were upregulated in preeclampsia patients compared to controls.(XLSX)  Click here for additional data file
Genes (1081): A2M, AAGAB, AAR2, ABCA8, ABCC9, ABCF2, ABHD14B, ABHD3, ABHD4, ABI3BP, ACAN, ACIN1, ACKR3, ACLY, ACSL3, ACTA2, ACTC1, ACTG2, ADAM12, ADAMTS10, ADAMTS5, ADARB1, ADGRD1, ADIRF, ADK, ADORA1, AGO1, AHNAK2, AIFM2, ALDH1L2, ALDH7A1, ALG1, ALKBH2, ALPK2, ANAPC1, ANKFY1, ANKHD1, ANKRD37, ANXA11, ANXA2, ANXA6, AOPEP, APBB1, APBB1IP, APBB3, APCDD1, APCDD1L, APP, APTX, AQP1, ARB2A, ARFRP1, ARHGAP12, ARHGAP17, ARHGAP21, ARHGAP26, ARHGAP29, ARHGAP5, ARHGEF12, ARHGEF2, ARHGEF7, ARID5B, ARL4C, ARL6IP4, ARNT2, ARPC5L, ARSA, ARSG, ASL, ASPH, ASPN, ATAD3A, ATF5, ATOH8, ATP23, ATP2A2, ATP2A3, ATP8B2, ATPSCKMT, ATXN2L, ATXN3, ATXN7L3, AURKA, AURKAIP1, B3GALNT1, BAALC, BAIAP2L1, BANF1, BANP, BARX1, BCHE, BCKDK, BCL9L, BCLAF1, BEX1, BIRC5, BLOC1S4, BLOC1S6, BOC, BRAT1, BRD4, BRF1, BRI3, BST2, BTBD6, BTD, BTF3L4, BYSL, C11orf96, C14orf119, C18orf32, C19orf25, C1D, C1orf21, C6orf89, CACNB3, CADM1, CALU, CAMK2D, CAPN7, CAPRIN2, CARD9, CARHSP1, CARM1, CAST, CBX8, CCDC125, CCDC14, CCDC174, CCDC74A, CCDC80, CCN2, CCNA2, CCNDBP1, CCPG1, CD14, CD248, CD55, CD82, CDC14B, CDC20, CDC26, CDC27, CDC37L1, CDC40, CDC42SE2, CDC5L, CDCA5, CDH18, CDH6, CDK10, CDKN2A, CDV3, CELF2, CEMIP, CENPT, CEP250, CFD, CFL2, CHID1, CHLSN, CHRDL1, CHST12, CHST7, CHURC1, CKAP2, CKLF, CLASP1, CLCC1, CLDN11, CLDND1, CLGN, CLIC3, CLK1, CLOCK, CMBL, CMKLR2, CNBP, CNDP2, CNIH1, CNOT7, COA5, COL11A1, COL12A1, COL13A1, COL14A1, COL15A1, COL18A1, COL1A1, COL1A2, COL5A3, COL6A3, COL7A1, COL8A1, COLEC12, COMMD1, COMMD9, COMT, COXFA4L3, CPE, CPNE7, CRAMP1, CREBZF, CRELD1, CRIP1, CRIP2, CRIPT, CRTC3, CRYZ, CRYZL1, CSDE1, CSF1, CSPG4, CST6, CSTA, CSTF2, CTBP1, CTDSP1, CTHRC1, CTIF, CTNND1, CTSC, CXCL1, CXCL3, CXCL5, CXCL8, CYB561A3, CYB5B, CYB5D2, CYB5R3, CYP1B1, CYP7B1, DACT1, DACT3, DCAF17, DCAKD, DCHS1, DCN, DCPS, DCTN1, DCTN2, DDIT3, DDRGK1, DDX3Y, DDX54, DDX56, DDX60L, DEPTOR, DES, DFFA, DGUOK, DIABLO, DIDO1, DIP2C, DIRAS3, DIS3, DKK2, DKK3, DMKN, DMWD, DNAJB4, DNAJB6, DNAJC30, DNER, DNM1, DNM1L, DOK1, DOK5, DPY30, DR1, DTX2, DUT, EARS2, EBF1, ECHDC1, ECM2, EDIL3, EEF1D, EFEMP1, EFHD1, EFNB2, EGR1, EID1, EIF1AY, EIF2AK1, EIF2AK2, EIF3B, EIF4B, EIF4G1, EIF4G2, ELAVL1, ELF1, ELK1, ELN, ELP2, ELP5, ENOSF1, ENOX1, ENPP2, EP400, EPB41L1, ERAP1, ERC1, ERCC1, ERCC2, ERLEC1, ERP29, ESF1, ETFA, EVA1C, EXOSC1, EXOSC3, EXTL1, F10, F2R, FAM162A, FAM219A, FAM89B, FAM91A1, FAT1, FAT4, FBN2, FBXL19, FBXO11, FBXO25, FBXO30, FBXW2, FCHSD1, FEZ1, FGF7, FGFR1, FGFR1OP2, FHL1, FLG, FLNA, FMN1, FMNL3, FNIP2, FOCAD, FOS, FOXF1, FOXN3, FOXQ1, FPGT, FRMD4A, FST, FUCA1, FURIN, FUT8, FXN, FYN, FZD8, FZR1, G0S2, G3BP1, GABRE, GALNT12, GALNT15, GALNT5, GANAB, GAPVD1, GAR1, GATD1, GBF1, GBP2, GCDH, GDF11, GDF6, GEMIN7, GHITM, GIGYF1, GLRX, GLT8D1, GMFG, GMPS, GNA11, GOLGA2, GOLGA3, GOLGB1, GORAB, GOSR1, GPAM, GPR153, GPR37, GPSM2, GRB10, GRIN2D, GRP, GRPEL1, GSTO2, GSTT1, GTF2I, GTF2IRD1, GTPBP8, GUCD1, GULP1, GXYLT1, H2AJ, H2AZ2, H6PD, HAPLN1, HAUS6, HAUS7, HDAC2, HDGFL2, HDLBP, HECTD1, HEG1, HENMT1, HIF1A, HIF1AN, HIGD1A, HILPDA, HMG20A, HNRNPA3, HNRNPC, HNRNPD, HNRNPDL, HNRNPK, HNRNPL, HNRNPU, HOXA10, HOXA11, HOXB3, HOXB6, HOXC10, HOXC6, HOXC9, HPCAL1, HPS1, HRAS, HSPB6, HSPE1, HSPG2, HTRA2, ICAM3, ID1, IER5L, IFFO1, IFI44L, IFI6, IFIT3, IFNAR1, IGF1R, IGFBP5, IKBKG, IL11RA, IL1B, IL1R1, IL32, IL6ST, INCENP, INHBA, INMT, INO80B, IP6K2, IPO5, IPO7, IPO9, IQGAP3, IRAK4, ISG20L2, ITGA4, JADE1, JAG1, JCAD, JDP2, JUNB, KANK2, KAT7, KAZALD1, KCND2, KCND3, KCNIP3, KCNJ8, KCNK1, KCNK2, KDM2A, KDM5D, KDM6B, KIAA0930, KIAA1549L, KIF23, KIF4A, KLF4, KLF7, KLHL17, KLHL5, KPNA1, KPNB1, KRABD3, KRR1, KRT18, KRT7, KYAT1, LAMC1, LAPTM5, LARP4B, LDB1, LDHA, LEO1, LGR4, LMO7, LNPEP, LPIN2, LPP, LRRC32, LRRC40, LRRC59, LRRFIP2, LSAMP, LSM14A, LTAP1, LTBP1, LY6K, LYNX1, LYPLA1, LYPLA2, LYSET, MAB21L1, MAGED1, MAGED2, MAGED4B, MAP3K12, MAPK1, MAPK8IP3, MAPK9, MAZ, MBNL2, MC1R, MCAM, MCM3AP, MCMBP, MED16, MED21, MED28, MEDAG, MEF2D, MEGF6, MEIS2, MEIS3, MELK, MELTF, MEOX2, MEST, METAP1D, METTL14, METTL5, METTL9, MFAP4, MFAP5, MGST1, MGST2, MGST3, MID1IP1, MKX, MME, MMP1, MMP14, MN1, MOB4, MPC1, MRPL22, MRPL27, MRPL4, MRPL42, MRPL43, MRPS25, MSC, MT2A, MTA3, MTNAP1, MTSS2, MTX2, MXI1, MXRA5, MYBL1, MYO18A, MYO9B, MZF1, NAA38, NACA, NAP1L1, NAP1L4, NBEAL1, NBL1, NBPF15, NBPF9, NCAM1, NCK2, NDUFAF1, NEK3, NEK4, NEO1, NFASC, NFIC, NFKB2, NKIRAS2, NKX2-6, NME3, NMRAL1, NOP9, NPAS1, NPR1, NPR3, NR2C2AP, NR2F2, NR3C1, NREP, NRP2, NRSN2, NSD1, NSD3, NSMF, NT5C3B, NT5DC1, NTF3, NUB1, NUMB, NUP62, OAS1, OGG1, OLFM2, OPTN, ORAI1, OSBPL11, OTUD4, OXTR, P4HA2, PAIP1, PALM, PAM, PAPPA, PAPPA2, PARG, PAX3, PCBP2, PCDHGB5, PCGF3, PCOLCE2, PCYT1A, PDCD1LG2, PDE12, PDE1A, PDLIM2, PDLIM4, PDLIM7, PDXDC1, PEAK1, PENK, PEX26, PEX39, PFN1, PHACTR4, PHF20L1, PHKB, PI16, PI4KB, PIAS1, PIGN, PIK3C2A, PIK3CA, PIM3, PIMREG, PITX2, PKD1, PKM, PLAAT3, PLAC9, PLBD2, PLD3, PLEC, PLEKHA1, PLEKHG4, PLEKHG5, PLK1, PLK2, PLK3, PLPP3, PLPP5, PLS3, PLXNC1, PML, PNPLA3, PNRC2, PODNL1, POFUT4, POLI, POLR2F, POSTN, PPHLN1, PPL, PPP1R12C, PPP1R14A, PPP2R1B, PPP3CB, PPP4R2, PPP4R3A, PPP6R2, PRC1, PRELP, PRKACA, PRKCE, PRKCSH, PRKRIP1, PRMT1, PRMT2, PRPS1, PRR15, PRR7, PRXL2B, PSAP, PSG1, PSG4, PSG5, PSME3IP1, PSPH, PTGDS, PTGIS, PTK2B, PTOV1, PTPA, PTPN13, PTPN2, PTPRG, PTPRU, PTTG1, PUF60, PUM1, PYCR1, PYROXD2, QKI, QPRT, R3HCC1L, R3HDM1, R3HDM2, RAB3B, RAB3D, RAB40C, RABGAP1, RABL2B, RAD54L2, RAI14, RAN, RANBP1, RANBP3, RARB, RARRES2, RBBP4, RBFOX2, RBIS, RBM28, RBM3, RBM39, RBM48, RBMX, RBPJ, RCAN2, RCC1, RCE1, RDH10, RELL2, REPS1, REV3L, RGMB, RGS19, RGS3, RHBDD3, RHEB, RHOBTB1, RHOBTB3, RHOJ, RHOQ, RNF141, RNF146, RNF187, RNF213, RNH1, ROBO1, ROR1, RPE, RPL13, RPL13A, RPL14, RPL27A, RPL34, RPL41, RPS11, RPS15A, RPS19, RPS2, RPS26, RPS27A, RPS29, RPS3A, RPS4Y1, RPS4Y2, RRBP1, RTP4, RUFY3, RUNX3, RWDD1, SAA1, SAFB, SAMD11, SAMD4A, SAMD9L, SARNP, SART1, SAT1, SBF2, SCAMP1, SCAMP5, SCG5, SCIN, SCN9A, SCRG1, SCUBE3, SDC1, SEC22B, SEC22C, SEC61G, SEH1L, SEMA3B, SEMA4B, SEPTIN7, SERBP1, SERINC3, SFPQ, SFRP1, SFRP2, SFRP4, SFT2D2, SGCA, SGSM2, SH2D4A, SH3KBP1, SHISA4, SHISAL1, SHMT2, SHTN1, SIM2, SIPA1L1, SIRAL2, SIRT2, SIX1, SKIL, SLC11A2, SLC12A4, SLC1A1, SLC20A2, SLC25A46, SLC2A8, SLC35F5, SLC38A4, SLC39A13, SLC49A4, SLC66A1, SLC66A2, SLC8B1, SLFN11, SMARCA4, SMARCAD1, SMARCD3, SMU1, SNAPC4, SNCG, SNRNP35, SNUPN, SNX21, SNX25, SOCS2, SOD3, SON, SORBS3, SP3, SPART, SPATA2L, SPATC1L, SPHK2, SPIN2B, SPOCK1, SPRN, SRA1, SRD5A1, SRGAP2B, SRP9, SRSF3, SRSF7, ST13, STARD4, STAU1, STK16, STK38, STMN3, STX7, STXBP5, SULF1, SVEP1, SWI5, SYBU, SYNC, SYNCRIP, SYNGR1, TAF6, TARBP2, TARDBP, TATDN2, TBC1D2, TBX1, TBX15, TBX18, TBX2, TBX3, TCEA1, TCF4, TCF7L2, TCTN2, TEAD1, TEX2, TFAM, TFDP1, TFG, TGFBR3, TGIF1, THOC5, THSD1, THTPA, THUMPD3, TIMM10B, TIMM8B, TINF2, TIPIN, TJP1, TLE3, TM2D2, TM4SF1, TM9SF1, TM9SF2, TMCO4, TMED4, TMEM127, TMEM158, TMEM167A, TMEM177, TMEM181, TMEM183A, TMEM205, TMEM218, TMEM230, TMEM242, TMEM243, TMEM245, TMEM62, TMUB2, TMX2, TNFAIP2, TNFRSF11B, TNFRSF19, TNFSF4, TNK2, TOLLIP, TOX2, TOX4, TPCN1, TPD52L1, TPM4, TRAF4, TRAK1, TRAPPC13, TRAPPC8, TRHDE, TRIB2, TRIB3, TRIM2, TRIM32, TRIM5, TRIM59, TRIM8, TRNAU1AP, TROAP, TRPC4AP, TRPT1, TRPV2, TSC22D2, TSC22D3, TSPAN4, TSPYL1, TTC28, TTC32, TTC33, TUBB2B, TUBGCP4, TUBGCP6, TXNDC5, TXNRD1, TYMP, TYMS, UBA52, UBE2C, UBE2J1, UBE2J2, UBE2V1, UBE2W, UBE4A, UBQLN4, UBXN6, UQCRQ, USF2, USP38, USP4, USP53, USP9Y, VCAN, VEGFA, VEZT, VGLL3, VMA12, VOPP1, VPS13D, VPS28, VPS35, VRK2, VSTM4, WARS1, WDFY3, WDR13, WDR20, WDR41, WDR77, WFDC1, WIPI2, WSB1, WTAP, WWP2, XRCC4, YBEY, YIPF2, YIPF4, YJU2B, YY1, YY1AP1, ZC3H14, ZDHHC14, ZDHHC24, ZDHHC3, ZDHHC4, ZDHHC5, ZDHHC8, ZEB1, ZFAND5, ZFP82, ZFYVE19, ZHX3, ZMIZ2, ZMYM5, ZNF207, ZNF219, ZNF239, ZNF276, ZNF281, ZNF3, ZNF302, ZNF384, ZNF385D, ZNF395, ZNF397, ZNF521, ZNF579, ZNF605, ZNF664, ZNF692, ZNF71, ZNF721, ZNF746, ZNF789, ZNF800, ZNF83, ZNF839, ZNRF2, ZSWIM7
